Source: Rummagene, which extracts columns of genes from supplementary tables. Genes are given as human symbols even where the study used another organism, and not in the table's order.

Genes (6): ARSA, ARSB, ARSL, GALNS, IDS, SGSH
Column: 43856_2025_734_MOESM3_ESM.xlsx-S2-Supplementary_Fig_2a

Paper: PMC11772666
